Paper: PMC5639303
Gene lists read by software from the paper's tables and supplementary files (Rummagene). Names were converted to human gene symbols, whatever the organism studied; row order is not kept.

Column: etm-14-04-3699.nxml--Unnamed_0
Caption: (1,000 ng/ul) and 300 nmol of gene-specific primers. The primer sequences are presented in **Table I**  Primers used for reverse transcription quantitative polymerase chain reactionsGeneRPE65BestrophinCK8GAPDHALPBSPFABP4AdpoQCol2A1SOX9
Genes (6): GAPDH, SOX9, KRT8, IBSP, RPE65, FABP4
